Paper: PMC10807170 (part 6 of 11)
Gene lists read by software from the paper's tables and supplementary files (Rummagene). Names were converted to human gene symbols, whatever the organism studied; row order is not kept.

Column: 12864_2024_10013_MOESM4_ESM.xlsx-Beta_DEGs-Unnamed_22
Genes (1032): TMED10, RBP1, ATP5MJ, VAC14, PLXNA2, CD151, DGCR6L, FBXW5, BSG, POLD2, PRXL2A, SLC39A3, NDUFB5, NME1, EBF1, RPS29, RPL38, POLR2K, ZDHHC12, SEC61A1, CD99, IDH2, TZMP1, CELF3, PCBP2, RPL28, DMTN, NDUFA7, KHDC4, SPAG7, TRIR, ERO1A, LRRC59, QTRT1, NDUFA11, TRAPPC1, TLCD3B, ADIPOR1, PDCD2, SEM1, A1BG, PSMB3, ATP5IF1, COQ4, BTG1, UQCC2, GRIN3A, POLR2I, GALNT14, SYMPK, TMEM179B, RBMX2, RPL22L1, KIF9, ATP5MC1, RPS19BP1, RPL7A, PGAM2, RPS23, CEBPZOS, FAM89B, FKBP8, DDAH2, CYC1, MRPL45, SNF8, ANAPC16, LSM2, TMCC3, PRELID1, LY6H, EIF4EBP1, GLTPD2, NDUFS6, KCNB2, NDUFV3, RPL37, RPL10A, RPL13, TOMM20, AHCY, THAP7, NPM3, MIF, C1orf56, POLR2E, SERP1, PXMP2, C12orf57, ITGAE, EIF4A1, FAM241B, SLC25A39, SLC30A8, SUB1, ENTREP3, CLSTN2, DEMA1, NDUFB8, H2AZ1, RPL31, CCDC85B, GPBAR1, PET100, TOMM22, RPL18A, PTGES2, CHMP4A, COX6C, DPEP1, LDB2, ADRM1, ADGRG1, PFDN2, NKAPD1, PNMT, KRT7, OCIAD2, CNPY2, ATP5F1E, EIF5A, CHCHD10, MPLKIP, COX11, MMUT, TMCO1, TAGLN2, SF3A2, SHARPIN, RPS24, CXCL12, HLA-C, NDUFS8, NDUFA9, CPLX2, NHP2, UBL5, H2BC5, ARID5A, CCBE1, RPL30, BAX, H2AJ, IFTAP, PPP1R1A, DIPK1B, TMSB4X, ACAP3, RPL36AL, NDUFS7, PRDX2, COA4, SRD5A1, GRIA4, RPS21, CHODL, SYP, RPSA, RABAC1, GABARAPL2, PHGDH, SLC52A2, MRPS12, ST6GALNAC5, TMEM230, RPL5, CERS4, KGD4, IAPP, TMEM160, HSPE1, GAL, KIF19, LSM5, FAU, DUSP4, BORCS8, LYPD1, MRPL20, NR2F2, ZDHHC4, RGS9, MRPL47, TMEM147, RPL6, NOSIP, MRPL37, ISCA1, TDG, RO60, FBH1, CTSZ, ATF6B, ATP5PO, ANAPC11, IGDCC3, EEF2, DYRK1B, OGA, ZNF703, MRPL51, NFKBIL1, COPE, FSD1, GAMT, SSU72, AP2S1, STRAP, MTREX, NEFL, HINT1, IGF1R, SNU13, CFAP65, ROBO2, CLPP, NUDT14, PGLS, GNG3, GPX4, SMIM24, DCUN1D5, SLC25A6, KRT18, ASPHD1, PCBP4, ISCU, SEPTIN1, NME4, SCG5, NDUFS5, RPLP0, CNBP, PPP1CC, MOAP1, RNF187, TKT, IER3IP1, ABHD14A, RASA4, SF3B5, SMDT1, KLC2, SEPTIN9, NDUFA2, HMGN4, UBA52, SEPTIN6, MTHFD2, GNG4, PSMC3, COX4I1, RNASEH2C, ATP5MF, CSNK2B, DLK1, CDV3, ARSG, NETO1, FTL, UBE2F, POMP, DYNC2I1, DMKN, LMO2, PSMB7, VDAC2, RPS18, AKT1S1, PDCD5, ATP5F1D, EIF3F, APOA2, S100A6, PHLDA1, XTBD1, SST, DPM3, CHCHD2, MRPL4, MRPL2, TUBB, HDGFL2, OLFM2, NBL1, STC1, SELENOH, CCNI, NAPA, CALM3, DMAC1, RPL11, YAE1, NDUFB4, RPL3, MTSS2, PTPRU, ZBED11, UFD1, GOLT1A, DENND11, POLR2L, LSM8, PSMA2, CHMP2A, NAA10, CEP15, NDUFB11, RPL13A, TECR, AKIRIN2, NUDT4, RPL9, CISD3, CUTA, PSMG4, COX17, COX6A1, RPS3A, FDX2, NDUFAF2, NEXMIF, RPS15, PHLDA2, MRPL33, TOMM7, TSC22D3, JTB, COP1, GABARAP, TCEAL9, HRAS, CISD2, NAXE, RAP1B, RPS6KL1, HNRNPA0, WSCD2, BTF3, SYNC, RAC3, DCXR, RPL35, RPS4Y1, RTL1, TMEM14B, SERF2, PSENEN, TMEM54, MRPL50, HMGA1, C1orf210, LBH, RPL8, ISOC2, SVIP, ELOB, NCBP2AS2, TIMM17B, CSGALNACT1, CZIB, HOOK2, QPRT, OST4, NACA, MRPS18C, SNRPB2, MESP1, TMEM59L, ETV1, ATP5ME, NIPSNAP2, COXFA4, EXOSC4, RPS25, FAM13C, MRPL58, MPG, ANKRD54, AUP1, RPS20, SPATS2L, DDX52, STARD10, SHISAL2B, COX5A, SNRPD1, NNAT, CIBAR1, FAT3, PYURF, RPL35A, NDUFS4, KCNMA1, REXO2, SUMO2, MRPL22, MICOS10, RNF8, SSBP1, TGFB2, KRT8, BMERB1, PFDN1, NDUFB7, SPRING1, AP2M1, CFAP410, UXT, PFDN5, RPS6, RPS3, GPX7, TCEAL8, RPL36A, NDUFA1, MIX23, RPS27, SRA1, LOXL4, SURF4, LSM1, PFDN6, RPS6KB2, IER3, NDUFC2, RPL24, RNF5, PLEKHJ1, LY6E, LRTM1, PDCD7, IAH1, TMEM178B, LSM10, DNAJC4, OTULINL, MRPS26, SMIM29, RETREG1, LMO1, LOXL2, CCNQ, CCDC124, SMAD9, CHCHD5, MDH2, PFDN4, RPL7L1, MRPL42, TMSB15A, HRK, RAB5C, PLCL1, RPS7, RPS10, RPS19, PRH1, ERO1B, MT1F, TFF2, HDGFL3, CASTOR2, JPT2, MAB21L4, PFN1, POP7, EIF1, GRHPR, FAM50A, TBCC, ALKBH7, PLPBP, ADRA2A, TIMM13, SORD, IFI27L2, TMEM123, ASPH, ZNF358, HNRNPA1, MICOS13, KRT19, DUSP23, ZNF593, SELENOW, TUBB2B, ZNF286A, CDK6, SUMO1, RPS8, TNFRSF21, PODXL2, NELFE, LSR, RAMAC, AK6, KLHL11, KDM5B, ORAI2, SMARCA4, ARL16, BLOC1S1, TUFM, C2CD4A, TPI1, AUTS2, POLR2F, FBXO25, ZNF205, PPA1, HPCA, CAVIN3, UQCR10, TMEM14C, KPNA2, PWWP3A, EEF1E1, SNRPD2, HES4, GOPC, RPL15, RPL29, MRPL14, MRPL54, GAPDH, APOC1, SERINC2, LAMTOR5, NOP10, ZRANB3, SMS, NKAIN3, C11orf71, SYT7, LIPC, NPPC, H2AC25, NDUFB2, PIP4P2, EMC6, RTL6, NDUFB10, RPL14, RBMX, RAB3A, MARCHF11, TXN, EDF1, MRPL48, PLAGL1, PMVK, SSR2, SNRNP27, BRK1, SEPTIN3, SURF1, PNMA3, COX5B, STOML2, SUMF2, NICOL1, GPC2, PPP2R5B, UQCC5, ZNHIT3, PGCKA1, PTMA, SSTR2, GTF3A, TMEM196, CRYBA2, SCD, TMEM132A, HS6ST1, RPL18, FBLIM1, MAD2L2, BEX1, COPS9, MMP24OS, CLIC1, AGPAT1, ENDOV, DHCR7, RPL26L1, ASCL2, RWDD1, OXLD1, CHPF, GET3, RPS12, LIMD2, RPS15A, RPL12, LSAMP, MZT2A, ATP5MK, SNX3, OXA1L, SMIM26, TIMM10, RPS28, UROS, CSRP1, FABP3, COX6B1, TSPAN5, COMMD6, ELP1, LAMTOR2, EEF1D, UQCC3, RPL26, H2AC8, PAXX, PCDH7, NEU1, SLIRP, SHISA2, ATP5MG, CDKAL1, HS3ST1, LRATD1, SIGMAR1, LHFPL6, FIBP, HMGN1, BBLN, NOP53, DRAP1, GNB2, HSF1, CD24, RPLP2, ENC1, CFL1, THEM6, NME3, RPS9, SPNS1, PIP4P1, ENHO, CRIPT, ATOX1, CYCS, RPS14, MCRIP2, PRR7, BRI3, CRK, WIPI1, PLCXD2, LRRC47, COA3, PNKD, EIF3K, MAP1LC3A, ASCL1, MYL6B, ZNF580, EIF3G, UQCRB, MRPS11, MRPL34, DLGAP4, NSMF, PTMS, MLXIPL, ARL6IP4, CNTN4, RPL36, C8orf33, RUVBL2, ACAT2, RPS27A, RET, UQCRQ, NDUFB9, B3GALT1, SARAF, C11orf58, RPS13, NAA38, SLC4A7, LYRM1, UQCR11, PPT1, PSMC5, RPS4X, RUNDC3A, DMAC2, ZFP36L2, PCP4, RPL37A, SINHCAF, PRDX5, SNRPG, GPX2, COX14, HSD17B12, MRPL52, RELL1, PYCR1, KXD1, PLEKHO1, FAHD2A, FBXL15, TAF11, RPS16, PRSS2, HEBP2, RSL24D1, SNRPE, UQCRH, TUBB2A, CD320, TUNAR, GCSH, ATP2A3, CALB2, IGFBPL1, ARPC1A, MARCKS, MRPS15, RPS5, MRPL19, DENND10, PPP1R14B, RANBP1, AURKAIP1, DNAJC15, SRP9, CHRNA5, MRPS18B, MRPS33, PRXL2C, PDLIM1, SYNDIG1L, PSMA4, CSKMT, RABL6, TMEM198, MRPL12, DEF8, UQCRFS1, TRIM8, ATF4, TMEM233, FKBP1A, NPDC1, RPL34, TMEM97, COX7A2, RNF7, ABRACL, RPL7, SSNA1, PILRB, COA8, MRPL27, KCNK17, GPANK1, SEC61G, RPL10, TPGS1, GUK1, BAD, EIPR1, MPST, TIMM17A, SQLE, RPS26, ANGPT2, ATP6V1F, FHIT, TXNL4A, RPL27, MT1X, ATP1B3, EIF2S3, ACTB, EIF1AY, YBX1, SLC66A2, SCT, SLX9, BANF1, LAPTM4A, RPL39, RALY, TAF9, RABIF, RPLP1, TPD52, IRF9, PRRC2A, UBE2E3, RPS2, RTRAF, SRRM2, SURF2, POLR2J, BTBD3, STXBP6, ERP29, MRPL41, RETREG3, AGPAT2, CSNK1A1, DBI, PSMA1, ATP6V0E2, MRPS34, FIS1, MRPL55, CIAO2B, ERCC1, ISG15, UBE2S, TRAPPC2L, CCDC167, TMEM219, AKR7A2, SLC2A11, NSG1, COTL1, CYB5R1, TM7SF2, PTP4A3, GLP1R, RPS11, TUSC2, RACK1, ATP5MC2, PIN1, NDUFC1, ARFGEF3, MDK, NDUFA3, SMARCB1, EIF3L, TENT5C, DCC, CHCHD1, DPH5, GADD45GIP1, TMEM258, BAG6, LRRC24, CEND1, COX7B, JPT1, STMN4, SNRNP25, COA1, EGFL7, IMPDH2, ARRB1, NFASC, RAMP1, NSA2, MRPL21, NDUFAF8, RCN2, MYDGF, ZNHIT1, PCSK7, PRAF2, TMA7, NDUFB1, ASIC1, LYRM4, HEPACAM2, RPL23A, IGFBP2, VARS1, YWHAH, YWHAZ, RPL19, RPL23, TERF1, TBCA, SOX4, VASP, DLL3, NDUFV2, TMEM256, SH3BGRL3, SELENOK, CHIC2, CCDC28B, EBP, AP1S1, MTLN, MLST8, SALL1, DDOST, CUEDC2, FAAP20, PTOV1, BAALC, AOPEP, GATD1, C1QBP, TIMM8B, RTL8B, KRTCAP2, LOXL1, SMAD1, ITPRID2, ZNF22, METTL26, RPP25L, BOLA3, EIF3E, MGST1, BID, TMOD1, HPS1, RXYLT1, MZT2B, CCNB1IP1, GLRX, MRPL23, LSM4, NEDD8, SMIM10L1, TCAF1, SRM, EEF1B2, NDUFA13, RGS4, RPS17, SLC35A4, PIN4, RPL22, CHRNA3, CYBC1, SMIM30, OAZ1, C1orf122, SNRPF, BSDC1, PALM2AKAP2, EEF1A1, CFAP298, TAFA5, HCFC1R1, NTM, RPL41, PPDPF, ARMCX1, SPCS1, YBEY, ISX, COX7C, EXOC7, MFSD12, TMEM134, EIF1B, SDHC, PSMD4, MRPS21, CCZ1, NDUFA6, MRPL36, MCTS1, BTBD17, ELAVL2, TASOR, MPC2, RAN, TMSB10, ROMO1, EPN1, RBM7, UBE2D3, SLC75A1, RPS27L, RPL21, SCAND1, FLYWCH2, EIF3I, TRAF4, ELOF1, TMEM183A, CKB, MZF1, SIRT2, BASP1, ITPA, MTRES1, NABP2, FTH1, SMIM32, MRPL32, IRGQ, UBXN1, ADA2, RAD23A, GSTP1, DIXDC1, RPL32, LSM7, SRRM4, ENTPD3, PIGS, ATP5PF, MYG1, SPON1, ASAP1, F12, NINJ1, EIF3H, APRT, RPL27A, C19orf53, PHPT1, LAMTOR4, RPL4, MLF2, LENG8, ADISSP, NENF, GDAP1L1, VKORC1, RIPOR1, ANKRD65, OAZ2, HYAL2, REPIN1

Column: 12864_2024_10013_MOESM4_ESM.xlsx-Alpha_DEGs-Unnamed_1
Genes (551): MRPL54, ZNF580, LYSET, NDUFC2, ADGRG4, OSTC, CYBC1, PDZD11, MT1X, ZFTRAF1, KLHDC8B, KIFBP, PTMA, CCDC198, AIG1, PRDX1, PDLIM4, DDT, THOC7, COMMD6, DEPP1, JUND, SRSF9, NDUFS5, XTBD1, NPW, NAA20, MTLN, CXCL1, MTREX, SELENOP, NDUFB11, H2AC6, IFT57, LRRTM4, P3H3, GCHFR, ERBIN, KCNK16, PLPP3, CDC34, SARAF, ATP5MC3, NRDC, PGLS, PSMD8, TSTD1, HMGN3, JUNB, ATP5MF, CFAP97, RALYL, NDUFB10, MRNIP, VEGFC, TZMP1, DIPK1B, PDCD6, P3H4, PIN4, ENY2, RIC3, MATR3, SHC2, AP2S1, DCTN3, EVA1B, NACA, TECR, PLPP5, C1QTNF4, EGR4, PRELID1, ERO1B, POLR2K, STUB1, EIF1AY, RPL39, CFAP65, GC, VWA1, PPA1, ARFGEF3, GRK2, MRPL22, MRPL58, PSMB1, PHPT1, CLIC1, FAM234A, RAB13, NT5C, ATP5MJ, SPTSSB, AMT, GPAT4, RPL24, FIS1, TMBIM4, NECAB2, PET100, PATJ, SIVA1, BEX4, CEP126, SRPRA, NEDD8, VMA22, FCGRT, GSTP1, ADH5, CDC26, CFAP300, HEXD, KIF9, FBXO2, PSMB3, DIRAS3, PARK7, NICOL1, HINT2, PPP4R3B, NPDC1, WAPL, TTC32, KMT5B, SYCE1L, SOX4, DHRS2, HEXA, RCN1, ATP5F1D, SVBP, ATP5MC2, PLPPR1, TGFB1, COA5, NENF, GPX1, ARL3, PRMT1, THYN1, MKKS, SH3BGRL, UFC1, LSM7, ADGRL1, P3H1, POMP, PPCS, CYSTM1, FMC1, CARD19, ATP6V0E1, TXN, MED31, SEC61B, CHMP2A, RPS27A, CAPSL, FABP5, WDR83OS, GABARAPL2, UQCRH, GTF2H5, RPS17, COQ4, SERPINE2, SERPINA1, SPCS1, TMED1, KRTCAP2, F10, AQP10, MYL12B, TUBA1A, CYBA, SSBP4, LRRC10B, RPS18, ERO1A, ALKBH7, BEX2, LDHB, ZC3H11A, TM4SF4, PCMTD1, CHID1, NAPRT, CD36, WASHC4, CD59, RAMP2, RPS3, NDUFA6, PRRG2, IFI27L2, POLR2J, PYURF, HSD11B1L, PIN1, TMEM203, ARF5, SULF1, ADGRV1, CHURC1, MCRIP1, PPP4R3A, EIF1B, SLF2, LYPLAL1, TMEM238, TP53I3, RPL22L1, DYNLL1, PDRG1, ADCYAP1, PLEKHJ1, HSBP1, ATP5MC1, MRPL40, VTN, CFAP36, FXYD3, NDUFC1, PPP1R14B, ALDH1A1, RNF7, SIL1, NLRP1, SNX3, NR4A2, HMGN2, TPGS1, HOPX, ERI3, RSRP1, NDUFAB1, AGO2, ACYP1, ARPC1B, RPL30, ATP5PF, ADA2, MTERF4, ISYNA1, EIF5A, KIF12, NAPA, MCUB, BLVRB, SMYD3, RBX1, LAMTOR2, NHERF2, BTBD17, COPS5, COPE, HDGFL2, SF3B6, B4GALT7, WASHC3, MPC2, RTRAF, PTGES3, SMIM7, TMA7, MRPL34, AP1S1, HACD3, GNAS, C1orf210, HIGD1A, MORN2, DRAP1, PRR4, RPL3, ARPC3, KGD4, CFAP410, PIGP, CST3, ORMDL1, GFUS, CUTA, VPS25, CNIH2, CFAP20, MRLN, TOGARAM1, ARFRP1, SDHAF3, SERTAD3, DHPS, INS, CD151, SYT4, INTS11, PFDN5, TIMP1, ECI1, SNRPD3, EGLN2, NDUFB4, NRXN1, GNG5, PRELID3B, QPCT, RFNG, PSMC5, LAMTOR4, PAXX, SNU13, RPS3A, MRPL28, UFD1, PCNX1, UBE2S, SSBP1, MRPS26, C21orf58, SRP9, NDUFB2, TXNDC12, TCEAL8, PSMA5, RPL5, NDUFB3, DMAC2, COX7A2L, EXOSC7, TUBA4A, HRAS, ARL16, SKP1, PCBD1, MAGOH, MYDGF, S100A11, ARLN, SMIM30, HINT1, CRYBA2, DHRS4L2, ERP29, IMMP1L, SLC71A1, COX7B, MCTS1, SEC11A, SAP18, ATP5IF1, PITX1, MICOS13, S100A10, BORCS8, TRNP1, PNKD, HDHD5, GCN1, PLAAT3, SEM1, RRAS, TAF10, ADAMTS6, PTMS, GLRX5, SUMO1, TUSC3, CTSD, RPS26, CCNB1IP1, LRATD1, LSM2, DPM3, FOS, MAGED2, COXFA4L3, PCSK1N, GSTO1, GTF2A2, RGS3, UBC, ARL2, ZNF593, DBI, COX14, SHTN1, FDPS, KYAT3, MRPL36, TM7SF2, VEGFB, C1orf50, IDI1, MOAP1, UBL5, ETFRF1, NUP58, CDKN1C, BORCS7, PBXIP1, ALYREF, CD63, MAP1LC3A, MAB21L4, NBDY, LAMTOR1, RBP1, NDUFS6, RCC1L, SELENOI, HYI, ANTKMT, FKBP2, SELENOH, DYNLT2B, NDUFB5, TPST2, SELENOK, PFDN2, NUP42, S100A13, PPP2R3B, NAT14, HPF1, ISOC2, NCBP2AS2, ZFAND2B, ADGRG1, DCPH1, MED10, TUBB4B, CLNS1A, MICOS10, PLD3, ZNRD2, GTF3C6, MAZ, ACTG1, GON7, TGFBR3L, UQCRFS1, TYW3, APOH, FAM241B, PRR7, HSPE1, NIT2, PLPBP, MIF, NUDT16L1, ZNF428, DPY30, FAAP20, SEC11C, SUPT4H1, BSG, GLMP, C1QL1, DNAJC19, CIBAR1, FSIP2, BTF3, METRN, SELENOM, CLDN7, TMEM208, KRT18, ADGRL2, PCNX4, COMMD9, DAD1, BAX, IGFBP2, PLPPR5, RBIS, RASD1, NSMCE3, CRACR2B, EEF1E1, IFT25, CCND2, DYNLT1, EIF1, C1D, PLPPR2, MMP24OS, CDK10, POLR2C, MTX2, TCAF1, SLC50A1, IRX1, PSMB2, PIP4P2, FTL, HDGFL3, ATP6V0B, UBE2M, HACD2, LAMTOR5, ATP5MG, GADD45G, TTR, MIGA1, BCAM, LSM6, RAMAC, MAPK13, CHCHD5, KRT10, ALDOA, SEC61G, ATP5F1C, RASSF7, MTERF2, SNRPG, NDUFA12, UQCC3, SUB1, HACD1, PTS, COQ8B, ABHD14A, ITM2C, RIDA, NDUFS8, TMEM59, MTRES1, NAXD, MSRB2, H1-2, MRPL51, DPP7, NME3, PYM1, RXYLT1, RPL36AL, PNMA8A, SSR4, SNRPF, PRDX6, TXNDC17, SMIM26, B3GAT3, PRDX2, PPIB, SRSF7, MGST3, SMDT1

Column: 12864_2024_10013_MOESM4_ESM.xlsx-Alpha_DEGs-Unnamed_8
Genes (2062): PTPRN, CCNK, LMAN2L, GNA13, KIF5C, NAGK, TXNDC5, UBE2L3, DDX1, YWHAE, UCHL1, MAP1LC3B, PRUNE2, HACD2, DDX5, RNF41, PCSK2, RSPRY1, RBM10, BAIAP2, ABL1, RNF139, PATJ, MYO5C, LATS1, CTNNB1, CBFB, ATG16L2, LTA4H, MACROH2A2, ERGIC1, TRIM13, RAD21, TMEM69, NT5C3B, KPNA3, SERINC3, RPF1, ATG13, PBRM1, ALDH2, H3-3A, UBE2L5, RPS6KA3, CRELD1, TSC22D2, AFTPH, TWF1, LCMT1, PKIA, MEIS2, ADGRA1, GNB5, NKX6-1, SCAMP3, CMTM6, ARMC8, VSTM2L, CCNY, CDK8, MAL2, COBL, PPP2R5E, KHDRBS1, DOK6, EHBP1, PIP4K2C, DKC1, VPS35L, SRSF11, GLG1, MTPN, ATP8B2, ACTL6A, PSME3, CTBP1, WASF2, SMARCA2, RCAN2, RBBP7, ECE1, TBCB, CUL4B, ENAH, B4GAT1, XPO6, ARMH3, CKAP4, BSCL2, LYPLA2, SCAMP4, ATP2B1, MAP2, FAM171A2, ALCAM, CAPNS1, KIFBP, PPP4R3A, SV2A, AK2, GLCCI1, ST18, RAD17, ARHGAP17, UBE2Z, CPEB4, EPHX1, NHERF1, GORASP2, EIF2D, KDM5D, AKAP11, OGDH, HSPA13, RAB22A, DCAF1, PCID2, XKR8, DCUN1D1, DNAL4, HNRNPR, TUG1, VPS52, MTMR6, PPP1CA, SBDS, PPIAL4E, RPL31, PAPSS1, PRR14L, APIP, CSRNP3, MAP3K13, CAPN1, RTL8A, SNU13, HNRNPLL, TRAM1, TMEM128, LRRN2, USP48, VPS53, DNAJC5, C14orf132, TOPORS, SRPRB, GLUL, AMIGO2, CAMSAP1, TIMP2, SPIN1, AK3, JAKMIP2, KHDC4, CHKA, UBE3C, B4GALT5, LONP2, EAPP, COPA, WDR26, NBPF1, CBL, SMIM10L2B, TMC4, HDHD5, P2RX4, OS9, RNF145, GNA11, EIF4A3, ARHGAP32, UTP4, TAX1BP1, MKLN1, MARCKSL1, TMCC1, SFRP1, RAP1A, PFN2, ARPC4, PFKL, SDC2, M6PR, ICA1, CAMK2N2, ARB2A, STK25, PRPS1, MAST4, FOXN3, NUP62, KIFAP3, CDIP1, ATP6V1A, YTHDF1, PTBP1, OCIAD1, MAP6, WDR11, ADGRL2, ACTG1, NEDD4L, RNF2, INO80C, DNAJC10, EMC1, H3-3B, CTNND2, SPTBN1, PDE12, GAA, GTF2I, SORBS1, DAB2IP, ZZZ3, SEC22B, ZC3HAV1, STIM1, DERA, TTC19, MAP3K4, CLCN3, VPS37A, ACSL3, RTL8C, IGF2BP1, MAFB, MAOA, DDR1, YIPF6, FBLN7, METTL9, DPP6, ATP13A3, PANK3, KDELR1, SMARCA1, H4C3, ARID3A, RPH3AL, YTHDC2, CNKSR1, G6PC3, C1orf198, TBC1D9, AP2A1, GLOD4, CNOT1, FOXO3, RIPOR1, BECN1, CENPV, ATL3, HACD3, UBE2A, PUM1, CERS6, BMPR1A, PPM1B, RAF1, SIPA1L1, HNRNPH3, SNX5, DNAAF5, MTF1, RNF26, ERO1B, CACUL1, ASXL2, MED28, GCA, IDS, C1QTNF6, CLOCK, UVRAG, PDE4DIP, ESYT1, POLR2A, CANX, C2CD5, SLC16A12, TMEM181, ZNF503, ANG, GNAQ, INSM1, SERPINE2, ADCY2, RND2, DCTN2, MOGS, ATP5F1A, RAB3GAP2, VPS51, UGCG, KCTD3, ENO2, GGNBP2, CBX1, CCDC6, PELI2, RABGAP1, CCT5, FAM120A, ATP5F1B, SRCIN1, YWHAQ, RANGAP1, PBX2, WIPI2, LAMP1, PEX7, ATP6AP1, HNRNPK, ZMAT2, KIF1A, FAM20C, LASP1, NUDT3, KAT6A, FZD3, RNF115, YIPF1, BMS1, C9orf78, ZBTB44, SPTSSB, MTHFS, LLGL2, KCMF1, AFF4, UBE2Q1, SSTR3, EIF1AX, CDK2AP1, ST7, MYH9, DSP, RETREG3, ROCK1, PLEKHA5, LMX1B, FASN, MFAP2, DAPK1, KHSRP, TTC4, HSPA1B, PHF2, PSKH1, AP1M2, VIRMA, H1-10, MGAT4B, CPSF6, ZFHX3, WDR33, SIN3A, VAMP2, C1GALT1, EXTL3, CDK4, ARID1B, UBE2R2, GALNT11, SLC18B1, ATP9A, ACVR1B, PTK2B, NPTXR, EPRS1, CRIP2, UBALD1, FIP1L1, SOX11, SLC12A2, ATXN7L3B, STARD3, CDH2, SLC9D1, APLP1, SLC8A2, ACLY, COL6A2, KMT5B, CAPZA1, REEP1, P4HTM, DDX17, MOSMO, BRD2, METTL17, PTP4A2, PHIP, PAM, TMEM25, TRA2B, ITPK1, PAFAH1B1, SCAP, BACE1, HSP90AB1, HNRNPUL1, SH3PXD2A, DDB1, BZW1, RAB5IF, VPS35, TMEM14A, MRFAP1, CERCAM, CD99, PDZK1, THAP12, LGALS3BP, KLHL42, SMPD3, EMC10, CORO1B, TMEM248, SVBP, GNE, S100PBP, COPS7A, VPS13A, RNF146, AMPH, EIF4B, RIMS2, IQSEC1, INPP5F, NDUFS1, VIM, KIF5B, SCP2, RASAL2, SIK3, USP18, STRIP1, TJP1, RAB1A, AKR1B1, STMN2, CPD, KHDRBS3, MTERF4, ADORA2A, RFLNA, GRSF1, CNOT2, ERICH3, NDRG4, ALG2, DR1, MAN1A1, TSN, ISOC1, PISD, AKT3, TRIP12, TPM3, PDHX, CELF4, EIF2AK1, LRRC8D, RAB11A, STXBP1, MAPK1, SLC30A5, SDHC, CGGBP1, FGFR1OP2, HEPACAM2, TM2D3, BTG1, JUN, RAB11B, TMED9, DUSP3, SCYL2, SHROOM3, CARM1, ANKRD11, FOXP4, SCAMP2, SHTN1, ARPC2, CAMK2N1, NF1, GSK3A, YPEL5, PPP1R2, NECTIN1, MLX, AATF, ANKS1B, BACC1, SEMA4B, HYOU1, TCEA1, GFM1, NT5DC1, KLHL28, AAGAB, VLDLR, LGMN, NOL4, TUBGCP2, TMX4, MBTPS1, VPS26B, MACF1, PLEKHB1, CSDE1, MTMR2, OPA1, PUM2, CNIH1, RB1, NPIPB2, DCTN1, FAM219B, EPM2AIP1, E2F5, ATP6V1B2, RTN1, SLC9A7, GET1, TAPBP, ZNF608, AMACR, HNRNPD, SLC35E2B, NIPSNAP1, AP1B1, MARCHF9, EBAG9, FZD1, JARID2, LRP6, RCC1L, COPS7B, MORF4L1, CRH, YWHAB, UBQLN1, ASAP1, C2orf69, NMT1, UBL3, SMG1, PITPNB, CYTH2, CTSB, UBA1, MSI2, STK24, GNAI1, DSC2, SCN3A, ZFP91, SDHAF2, SLC12A7, NSF, AP2M1, C17orf58, CACNA2D1, MAN2A1, GNG3, CELSR3, ESRRG, EPB41L3, DYNC1I2, PIANP, CUL3, PNRC1, LDB2, MBTPS2, KPNA4, MBD1, DDHD2, VPS37B, ONECUT2, ARX, HCFC1, AP3M1, CXXC4, PLXNC1, PTPRN2, QNG1, MEF2A, BORCS7, COPS3, GCLC, SC5D, SLC35B1, CTNNA1, ABI2, APOOL, PLS3, GMCL1, XKR7, UBXN6, TMEM245, SLC7A14, S100A16, RNF167, DCAF6, SNAP25, USP5, TMBIM6, SLC29A4, PCF11, SF1, PRR15L, NRDC, ATP5MJ, BTBD3, LMNA, HNRNPC, CASD1, AP3B1, FEV, TCEA2, YES1, AP3S1, LHFPL4, NDST1, EIF4G1, NT5DC2, GSR, ATOSA, ARPC5, SESN3, RNF216, GULP1, RNF14, NEDD9, POU6F2, RAB2A, PPP2CA, PPP1CC, PEG10, DLAT, RGP1, RAB1B, ABCC5, KCTD12, EXT2, ANAPC13, TTC8, QDPR, CCNI, WDR45B, STAG2, CACFD1, KLHDC3, NXF1, TMED8, LMAN1, CADPS, PTPA, GABPB1, GCN1, SPHK2, CS, PDZD8, PM20D2, GOT2, PCMT1, CHMP4B, UBFD1, ARL5A, FADD, AP2B1, WIPF2, CANT1, SLC25A38, CEACAM1, RNPEP, SLC39A10, GPI, DPP4, MEST, TADA2B, SMARCE1, UBE2W, ERBIN, SDF4, IRF2BPL, NKAPD1, DTX3, LAMTOR3, GAL3ST1, STX16, PIP4P1, ATP6V0A1, SETD5, TMEM176B, ANAPC5, KIDINS220, CSE1L, PDE3B, ZNF516, MID1IP1, SEC13, DNAJC30, TSPAN13, KIF5A, FAXDC2, PTP4A1, TOR1AIP1, PCLO, FBLL1, AP3D1, PHF23, SNX19, GPSM1, ZRANB1, WDR83OS, DARS1, HID1, APH1A, NSD3, APP, CLN8, PLK2, KL, CDH1, ZBTB20, POR, RUFY3, RALGAPA2, DPYSL2, PLP2, GLUD1, ARF1, DUS1L, HSD17B4, AVL9, WAC, VDAC3, FAM234A, OTUB1, JADE2, UBP1, NKX2-2, SERINC1, PCNP, TENM3, RAB11FIP3, CFAP20, LEPROTL1, USP14, NDN, BPTF, MBD6, BCKDK, HNRNPM, MDK, TXNIP, SLC30A7, KMT2C, ST13, RAB9B, SSTR2, OSBPL9, ARHGAP35, ABHD13, EIF4G2, KMT2A, PCGF2, UNC13B, YTHDF3, EDEM3, RANBP2, PPP4R3B, RAB2B, PBX3, CFAP298, HS2ST1, USP22, STXBP5, SCHIP1, PSMC1, CRAT, CIRBP, NAXD, CRTC1, NIPBL, DDX46, TTLL12, TENT4B, CNNM2, MYH10, BRD1, PLAGL2, MYEF2, GCH1, C12orf75, PHB2, RING1, IST1, HSPA9, YIPF4, LAPTM4B, PPP3CA, VWA1, ANP32B, ALG13, GNPAT, ERAL1, IGDCC3, CRYL1, NAP1L5, RIPPLY3, CCDC47, FARP1, KRAS, PABPC1, CD276, CHMP1B, PLPPR5, GXYLT1, GOSR2, NBR1, NEUROD1, NEURL1B, CETN2, ANKFY1, DUSP22, SNRPD2, ZNF24, TMEM164, PTGFRN, SQSTM1, ARMCX5, CD81, RGL2, GLT8D1, ZNF585A, TMEM127, GCK, TSEN34, FXYD2, AHCYL1, KCNQ2, TOMM34, PRR12, TGOLN2, ZDHHC17, IQGAP2, KIAA1191, SPINT2, TERF2, TULP3, ATXN7L3, RPL15, BAZ2A, SELENON, SLC12A6, USB1, DDX41, HNRNPF, SRPRA, FAM3C, GART, SAYSD1, WDR18, RBM3, USP47, NONO, TMEM184B, SNX29, NUP58, MANEAL, BTBD2, SLC35F3, MIMS2, CTDSPL, ADAR, PTBP3, PRRC1, RPL7, EXOC5, HERC4, XPNPEP1, RUNDC3A, CNOT7, TUBB, PPM1G, EML4, FAF1, SH3BP5, ACAD8, ZNF451, BNIP3, NPC2, VKORC1L1, CDC16, PAK4, SMAP1, ITGB5, MAPK14, ATP2A2, MIA2, SUMO4, ESYT2, ARMC1, PABPN1, XRCC6, STMN1, ECPAS, FDFT1, RPL17, BEX5, NCAM1, RALGDS, ZBTB10, EFNB3, NEBL, IGFBP5, TULP4, FOXA1, MYO5A, KDSR, ATXN7, BLOC1S6, CDCP1, KLHDC7A, RAB10, C11orf68, MYD88, POLDIP3, KPNA6, DGCR2, DDX42, OAZ1, THRAP3, SCGN, ZFP36L2, MFSD6, ANGEL2, PITPNC1, WNK3, ANKRD17, DAAM1, ISL1, LUC7L2, KIAA0232, CDK2AP2, NISCH, RGS17, PHLDB2, BRD4, MED19, FNDC3B, RBPJ, ELL2, PPP6C, ZFYVE27, TFDP1, GBA2, NCALD, IREB2, PPP1CB, CUL5, PTPRK, MACROH2A1, TNPO1, GSPT1, MTFR1, MARK1, ATP6AP2, PSME1, IER3IP1, BABAM2, MRPL49, HERPUD1, ANKLE2, INA, UBB, DDX39B, TNPO2, PSME3IP1, OLA1, SNX12, SARAF, ABAT, RRAGC, SH3GLB2, CHD3, NT5DC3, PCNX1, TMEM87B, TSHZ1, A1CF, GNS, PLPP3, TJP2, SETD2, SUPT6H, SYN1, BIRC2, MSANTD4, ZMPSTE24, PSMD7, SLC43A2, BCKDHB, IP6K2, SLC17A5, WDFY2, FYTTD1, PRMT6, DCAF11, HNRNPU, PGM1, HSPH1, KIAA2013, YBX1, CLPX, SUN1, CBX5, RANBP9, TM9SF2, MAPK3, MORF4L2, TIAL1, LAMA5, HERC2, THSD7A, RNASEK, ABCA1, DPF2, EID2, RPA1, STAMBP, KLHL5, AQR, GSTA4, UCP2, RALGPS2, MRPS10, TMEM179, USP10, RRAGA, HDLBP, NOVA1, FLOT1, PLEKHB2, FAM219A, CLPTM1, HS3ST4, TBK1, PGK1, MSL1, USP11, PSMD9, DCAF7, RAB3GAP1, LIX1L, TAB2, SEPHS1, IPO8, CPQ, RAB29, CIAPIN1, PRKAA1, SYNGR2, API5, CAMK1D, HSPB1, PICALM, CDC42SE2, SLC25A39, POGLUT1, CALB2, SSBP3, NAV1, UNC80, VEGFA, EP300, SLC9A6, ATF7IP, CPEB3, CHST14, GPRC5C, MDM4, FOXO1, DENR, SPEG, TMEM130, MINDY3, SLC11A2, PLXNA2, FUCA2, CLSTN1, SLC5A3, IVD, CALY, RPP21, DDX21, ZFAND3, PRICKLE1, UBE2V1, SACM1L, USP9X, ELAVL3, TUBA1B, ADAMTS5, CCT6A, PLPPR2, CXADR, PRELID3B, DYNLL2, KCTD16, STC2, PBX1, CHGA, KPNA1, TMEM250, SLC39A1, HNRNPDL, WAPL, ANP32A, CACNA2D2, SNAPC3, CDC42SE1, FUBP3, TGFBR1, MBP, CNOT9, TCERG1, EI24, HMGCR, TRIOBP, PGAP6, BCL9, SHC1, SAMD1, MCM3AP, SBF2, SEZ6L, PIAS3, UBE2N, JUNB, RPS29, LEMD2, BSN, ST6GAL1, GPAT4, RFK, BASP1, SUMO3, SLC25A46, DLK1, ARNT2, UTP11, ARPP19, SEPHS2, PEPD, ENPP2, PLPP5, LCOR, TMEM167B, NRAS, GTF2A1, SALL2, SSR1, TPH1, ZBED1, MARCHF6, CTDNEP1, IQGAP1, RAP1GDS1, HIPK2, BRINP1, GANAB, TSC22D1, EXOSC6, ASNSD1, GNG10, XIAP, VAPA, GIT1, VMA21, UBE2E1, ANK2, SMARCC1, SLC16A11, NMD3, RAP2A, SEPTIN5, ATP5MC2, NREP, MLF1, SGPL1, ABHD2, MED13, MIA3, STT3B, PDP2, STRN4, NCSTN, AARS1, RAD23B, NDFIP1, SEPTIN6, NBEA, SLC36A4, CAPZB, MED27, GNAI2, CHCHD2, SLC41A3, ABLIM1, SECISBP2L, ARIH2, GOLM2, VCP, PHKB, RGS4, PALLD, ZYG11B, PRKAR1A, TLE1, TOM1L2, TAGLN2, TCP1, SLC37A1, SLC22A17, MYADM, SUCLG2, GOLPH3, INO80D, CLSTN3, ADSL, PINK1, PNPLA6, TP53INP1, AKAP13, KIF3A, TMEM176A, PABPC3, PON2, WWC3, SF3A1, ARHGAP1, CYB5B, PTPMT1, MRPS24, ARMC6, NECTIN3, WBP2, FKBP1A, FARSA, DSG2, FOXA2, ITM2B, RBL2, APLP2, TEAD1, CD59, TP53I11, DLD, NAA60, LMBRD2, DDC, BPNT2, CCT4, TPD52, TIA1, HDGF, NPTN, CNGA3, STAU2, SESN1, RBMS1, IGFBP3, MLLT11, SLC44A1, ZDHHC6, LAMP2, TAF9, TMEM68, PAFAH1B2, KDF1, CYRIB, EIF4E, PGAM1, SEPTIN9, LYPLA1, RAB3C, SNAPC2, CAPZA2, CDC42, BLTP2, UBE2B, PATL1, SPIRE2, TCEAL7, NARS1, NCOA1, SMAD5, VAMP3, ARHGEF2, BICD1, SLAIN2, INTS6, PCBP2, ELOA, ANXA7, GRN, RAP1GAP2, USP34, ZC3H7A, TERF2IP, MAP3K1, WTAP, ANKRD28, WRNIP1, FGF14, RGS7, AKIRIN1, MAPK8IP1, TSPAN14, VAT1, GGPS1, ELAPOR1, GOLT1B, RREB1, MRTFB, NSMCE3, RAB18, SUMO2, SEZ6L2, CEP126, MICU2, CRYZL1, RNF111, MAPK8IP3, PNMA6A, NIBAN2, GABRB3, GNG2, ATXN2L, TSLIG3B, HELZ, TUBB2B, NUMA1, MANSC1, PNPLA2, RBM47, IDH1, ARHGEF12, ASXL1, SRSF12, CD200, PLOD3, TMCC3, B2M, CAP1, UBE4A, TNS3, CAMK2D, ZCCHC3, ACTR2, USP33, MEX3D, VCL, MAP3K2, TMEM63B, ORMDL3, RAB7A, POLB, SCRN1, IKZF4, DHX36, PSMD12, ZDHHC20, ANKHD1, EDC4, PNISR, UBE2J1, MGRN1, C5orf15, UBE2QL1, KCNN3, HNRNPH2, TUSC1, PRKACA, MBNL1, KDM5B, LMO4, BTRC, GRAMD4, SYT11, IFNGR2, ARFGAP2, SYNJ2, RBM4B, PNMA1, KDM5C, SENP2, TBC1D17, PCNX4, TRO, MIB1, TNKS2, GDI1, SLK, TRIM33, KBTBD11, RBM22, AZIN1, NR3C1, HLA-A, CD164, ALDH6A1, FRYL, PKM, RAB11FIP1, VPS4B, DAZAP1, DCBLD2, REC8, CALR, P4HB, ACO2, HUWE1, TMEM86B, BBS5, PAK2, EML2, PLA2G12A, AP3B2, GON7, DPP8, RUNX1T1, SIK2, DMTF1, PIPOX, NUS1, PTEN, TIMMDC1, CDIPT, URI1, SHISA5, HMGCLL1, BRPF3, SCARB2, NFKB1, CUL4A, RIC8A, PTAR1, H2BC5, GRINA, MRPS27, PIAS1, ALDH3A2, DNMT3A, PAX6, NFE2L1, ARF4, FKBP9, ATF6, ARMCX6, RPS17, TAF6, ENO1, ERGIC3, HNRNPA3, MANBA, MXRA7, ARHGEF9, GTF3C4, CSNK1D, PSMA1, PROX1, SMARCC2, DOCK6, SDC4, PEBP1, KMT2B, CHTOP, DYNLT3, GALNT16, GPBP1, CELF1, TSPYL4, PA2G4, ACTN4, LONRF2, RNF4, RPS16, MLH1, AKT1, FBXL16, PGD, PLSCR1, G3BP2, PHF8, TCF20, FAM169A, RTL8B, SPTSSA, CDC50B, UQCC1, ZFP36, POLK, CCT3, LPP, CREBL2, TM9SF3, CCT7, FOXP1, PARP1, SELENOP, DMWD, TMED10, PPIA, TMEM50B, ARID1A, ZBTB35, RPRD1A, CTSF, RBM15B, PDXDC1, ABCC8, MLF2, FLRT3, CYB5R3, FGFR4, LANCL1, SET, MYO3A, TOX4, TMEM63C, IRF2BP2, VCF1, ARHGEF10L, VTN, LARP1, PPP6R1, UBN1, FBRS, SURF4, NELFCD, DCAF12, IMP3, DHX9, FBXL5, IFIT5, NHSL3, SPINDOC, PSPC1, CPSF7, FKBP3, ZNF664, SSBP2, HDAC2, EIF4A1, ADSS2, SEC14L1, WDFY1, PPIL3, KIAA0319L, PEX10, ATP13A1, POLR3A, NLRP1, EPC1, MAML3, ADD3, POU5F2, RASA1, MPHOSPH6, MGAT4A, TMED2, SLF2, SSRP1, RHOA, SUPT7L, CDC42BPB, SOX12, MAP1B, PWWP2A, EXOC6, PPP1R3E, CLTC, C6orf136, TMED7, ACBD6, PXDN, OSTM1, RTN4, GTF2E2, KANSL1, PEF1, NDUFB8, STX2, PIK3R1, NMB, ANKRD36C, MMS19, DYRK1A, SYNE1, PPP1R8, ROR1, RPL36A, COL6A1, PJA1, EIF4A2, TENT5C, TMX1, HACD1, DCTN4, ZNF618, RPL37A, PRKAR2A, CAMK2B, ULK1, PCMTD2, FGD4, CNDP2, PJA2, KLF7, EPHX3, RABGGTB, VMP1, HSPBP1, TMEM109, STAT1, JMY, VPS13C, STIP1, MARK2, TRAM2, TBC1D10B, HNRNPA0, MARCHF7, MAP2K1, NCOR2, COX6A1, FUBP1, APMAP, FAM110B, SKIL, CNIH2, DOCK8, AGO2, PGRMC2, RERE, JMJD8, PLPPR1, SCN3B, TRA2A, AGPAT4, GNB1, IGSF8, TOMM70, DAG1, PLXNA3, MTA3, ZSWIM8, UBALD2, CMIP, CTDSP2, TLE5, ANXA6, POU2F1, SLC35A2, TRIM2, TMEM183A, GNAO1, GGA2, CFAP97, IGF2, CHN1, VAPB, TRAF7, IRX2, CARD19, FNIP2, HMGB1, SEC22C, FYN, STX12, PIP5K1A, VANGL1, JKAMP, TTC14, DENND10, CBY1, CLIP3, FURIN, NFATC2IP, PTPN23, PTTG1IP, ARFGEF3, JUP, PLXNB2, CPT1A, CZIB, HNRNPL, GLO1, DCX, CSTB, CHD7, JAM3, PSAP, SDHD, PDZD2, GMFB, HSPA5, MEA1, HSPA1A, GAREM1, GRK2, HOXB2, SARM1, ILK, CXXC5, ATXN10, DBN1, MTF2, HIRA, WASHC4, ETF1, ADGRL1, YKT6, SORBS2, PAIP1, RETREG2, BCL2L1, FSTL5, RAB5A, CYLD, INPP1, RAB5B, LPCAT3, CDK13, ITGB1, STAG3, TRAPPC13, MIEF1, PSD, GLMP, LLGL1, SNRPN, PLD3, MOB4, G6PD, KCNJ6, ACVR1C, PFN1, KDM4A, MAGT1, CAMSAP3, MPZL1, BLTP1, MED4, ATP6V1E1, AAAS, TMEM9, SERPINF2, TINF2, COX16, CTNNAL1, CCDC90B, VOPP1, PTDSS1, CCDC126, MSI1, PCBP1, SEC63, LAMC1, UNC119B, FGFR1, TXLNA, GDI2, TOX, LRRC1, SPNS1, ANXA4, SH3KBP1, PCNA, PRRC2A, RBM4, PKD2, SYVN1, SAR1B, POTEE, INSIG1, TTC5, RSF1, GABARAPL1, TNRC18, AFDN, FAM174A, DNAJB9, COMT, COL27A1, DHRS1, IARS1, SNX27, ERH, CBX6, TMEM42, FAM133B, DYNLRB1, LSS, CFL1, RUFY1, PDLIM5, EAF1, MARCKS, TFF3, PARP6, PRKRA, EFR3A, SDCBP, WASHC5, OSBP, WDFY3, BRD3, RNF24, IDH3A, RHBDD2, AGFG1, PCYT1A, CDC42BPA, SERP2, CDC42EP4, MTMR9, YIPF3, RPRD2, ARHGEF7, NSFL1C, RPN1, MMADHC, CTNNBIP1, HNRNPA2B1, RNF10, MAPRE2, SELENOI, KIF13A, MAPK1IP1L, HES1, EEF2, NCKAP1, PRORP, PLSCR3, PURA, NKTR, TAF15, SSH1, RAC1, MARCHF4, MAFG, PPM1L, TAGLN3, RYBP, ERCC3, PHF10, DHRS2, UPF1, WBP1, TMEM65, PLSCR4, LSM12, CALM2, PEMT, U2AF2, ZHX1, NSG2, PPP2CB, PPL, TBC1D9B, SYT1, CREBBP, CHDH, CMTM4, CAPRIN1, SMARCA4, SERBP1, TRIM27, HBP1, SEPTIN2, TRIM28, LMBRD1, ALDH18A1, TSHZ2, TOP2B, LRRC58, FBXO11, TLN1, UBE2I, COX8A, CBX4, MACO1, SYNJ2BP, MAP4K4, ANKRD52, SRSF2, FAM222B, CASP3, COPS2, PPP2R1A, PDPK1, F11R, SLC39A9, UBE2D1, DYRK2, SLC29A1, IMMT, EFNA3, AMOTL1, ELAVL1, SATB1, TSPAN3, FARSB, CARD10, FBXL20, DYNC1H1, IGF2R, ARHGEF11, KLC1, ACTN1, C18orf32, DUSP8, RWDD4, OFD1, PTCD3, TASOR, SLC25A13, BAMBI, NAP1L3, MTSS2, DVL3, EEF1A1, ARL6IP1, ALKBH5, USP38, NFYC, ADD1, CPE, SPRED3, NCOA4, CTSL, NRBP1, RAI1, UBA3, MECP2, TAPT1, SMIM10L1, NUCKS1, STK4, CENPB, C5orf24, PRKAG1, WSB1, KPNB1, RBM26, LAMB1, ARRDC4, SVIP, FUS, MAP7D1, TUBG1, ARL15, MAPRE1, HMCES, ZNRF2, RBM12, CCDC92, PHC1, LIPA, PXN, TTC39A, ABCA5, BAG6, PPM1K, SENP5, BNIP3L, TRPC4AP, GALNT2, DIDO1, MYDGF, ATP6V1H, PAK3, AGT, GHRL, TIMM23, DNAJB6, TFG, SPG21, VPS72, ETFRF1, CNPPD1, MTMR1, CCT2, SIRT1, TMEM216, NBAS, TGFBR2, FRRS1L, TPD52L1, POGZ, IMPA2, MARK4, DNAJC12, PIM2, GHITM, SFPQ, NECAP1, HK1, IFT74, DIP2C, MAGI1, ARID3B, MAIP1, RNF5, NME2, CRMP1, FBXO7, RAB3B, PDIA6, SFT2D2, PIK3R2, MAGED1, NEURL1, MIGA1, AASDHPPT, BIN1, SUZ12, TPRG1L, HMBOX1, ZNF827, LYSMD2, FOCAD, GTF2H1, CNOT6L, PLEKHA1, ARFGEF2, UBR4, IP6K1, DLG5, NDFIP2, CTNND1, PRKAA2, SGMS1, GKAP1, DST, UBQLN2, AMN1, VAMP7, BCLAF1, CLU, EPB41L4B, DHX8
